Paper: PMC12855868
Source: Rummagene, which extracts columns of genes from supplementary tables. Genes are given as human symbols even where the study used another organism, and not in the table's order.

Column: 41467_2025_67869_MOESM1_ESM.pdf-4-s
Genes (7): HSCB CIAO2B FDXR LYRM4 LIAS GCSH DLD

Column: 41467_2025_67869_MOESM3_ESM.pdf-10-Unnamed_13
Genes (5): DLAT GAPDH FDXR DLD FDX1

Column: 41467_2025_67869_MOESM4_ESM.xlsx-Figure_S3A-Unnamed_0
Genes (1000): CREB3 NMNAT1 STH ATP5PF COQ5 CD5 ERCC1 TEFM PKN2 UQCC2 PPP2R3C PROZ HAO2 SLC25A32 SLIRP MICOS13 SLC16A1 LIG4 THG1L RNASEH2A TLK2 KIF2C U2AF2 CRH SUCLA2 PCNX3 WASL MEF2C HJURP CD52 ATPAF2 DDX28 PEDS1 NXPE2 MRPL14 MRPL23 MRPL53 MTFMT MSN NDUFA6 NUP37 MRPL40 MRPL51 ALAS1 SCLY MRPS21 GART OR7A10 HAMP RMND5A NANOG GPALPP1 CHCHD4 TAFAZZIN NDUFS3 IGF2BP3 SUCLG1 YPEL1 UQCRQ GADD45B MTERF4 NDUFB11 ZKSCAN7 PPIB MRPS30 MRPS15 UBE2H SLC25A1 SLC4A4 HEMK1 GMPS HARS2 ATXN2 NAA20 RPS6KA4 GRB2 OR10G9 ZNG1B UBXN2A IRF4 BTF3 MTRFR FOXO1 ZMYND8 QRSL1 ZSCAN10 NDUFV1 RARB IMPDH2 ROMO1 TAMM41 FOSL1 MED13 SLC4A7 MCM8 COX4I1 PNPT1 EED TPGS2 TKT COX14 NEURL2 GFM1 PCGF3 IL33R HEMK2 DPH5 ALPL SLC20A1 NDUFA11 DTYMK BCL2 MTCH2 FH MAP3K11 SUPT20H GCLC RASGRP2 NCKAP1 TIMMDC1 VAMP8 MSRB3 TARS2 PPA2 TACO1 OAT FERMT3 NDUFV2 COX7C FAR1 OGDH FDX1 TRIT1 MTO1 OR1J1 SNX7 MMP17 NDUFB3 DPH6 RPUSD3 SKA1 TLN1 FOXRED2 SERPINB9 AP2S1 MRPL9 NDUFC2 GCSH TRNAU1AP PGBDF GALNT16 CEP152 SMARCD2 PADI4 MRM3 ENPP6 ELOF1 RBFA YAP1 TPI1 CAPG RTN4IP1 BBLN MRPS35 BTF3L4 SIGLEC10 TUBA3D CAPN15 SURF1 LIAS EHBP1L1 CASP5 ACO2 BDH2 COX10 NDUFB7 PPP1R12A UGP2 FNDC3B SERPINI2 VARS2 MRPL17 DNAJC27 RPL5 RNF146 MRPL54 NDUFS8 COX6B1 HIGD2A BOLA3 ICE2 RGS22 ATP5ME CCDC106 GFPT1 SH2D5 AASDHPPT ELANE PPDPFL CYC1 OR13J1 MRPL38 RAB40C ECSIT SCO1 MED13L MRPL52 METTL16 POTEG PARS2 HAT1 GLI1 PPOX CCL21 NDUFB2 SCGB1D1 CENPA IFT46 GTPBP10 CEP55 SSR2 DLG5 TFRC MRRF HMGN1 KCNK13 PDXK FBL YEATS4 FRMD7 NDUFS7 REXO2 EAF1 DCP1B TPRKB TMX2 PDE12 COX6C SLC25A19 RETSAT XRCC5 CMTR2 DIXDC1 TUFM SLC25A37 ATP5MJ ZC3H12C POT1 FASTKD2 MRPL39 SH3GLB1 LIPT2 CD34 DHFR SRRM2 H2AC1 SMARCD1 PTCD1 DNLZ GATC ABHD11 MSI2 C1QTNF8 MRPL57 ATP5F1A HS2ST1 TIMM50 COX15 RFK ERVW-1 ILK WBP1 OR2T8 RMND1 TUBGCP2 RSL1D1 EDNRB KLHL34 LAMC2 RAC1 PPP1R2 GCSAML FLI1 COX11 MRPL20 UQCRB CDK13 COQ7 SLC30A9 PGGHG SDHAF1 MPDZ UBC TMEM126B ADSS2 MTF1 USP9X KEAP1 NUBPL SLC35D2 SARS2 SAE1 ZNF140 SFTPB ORC3 ATP5F1D NSUN3 SACS KIF18B ALPK1 ATP1A1 WDR26 SLN ATOH7 WDR35 SDHA EZH2 UQCRFS1 RPUSD4 SMG6 RPE UBR4 NDUFA8 LYRM2 TMSB10 ZNF593 MTG1 COA7 PREPL NDUFB5 RNF181 ATP1B3 PRKAR2A PAQR4 MRPL36 MRPS7 USP19 COA4 PUSL1 NFU1 FTH1 TOMM70 EMILIN3 MRPS16 SARS1 SLC25A51 RELA SDHD ZNF592 HCCS H2BC14 MRPS27 CNTNAP3 TYR RPIA SFMBT2 CFAP144 IFFO2 SP1 MRPL19 CFC1B TFB1M RNF25 CDIN1 ARHGEF1 GZF1 FERMT2 MRPS11 COQ4 TRUB1 OR10A2 CCDC47 COQ2 UQCC1 GTPBP3 TRUB2 SYCE3 PMM2 PTK2 MRPL58 TRPM7 RCOR2 KCMF1 DMBX1 SCGB2A1 MBNL1 MRPS26 CNBD2 ASB17 GRSF1 UMPS ITPK1 ADSL RTTN CXCL12 GFM2 POLRMT ERAL1 SSR1 MRPS6 GBA2 NDUFC1 DUSP10 MYBPHL POU2AF2 AURKAIP1 NAMPT TAOK1 CEP57 SOD2 C11orf68 DDN NAA25 NDRG3 YME1L1 LIG1 MRPS34 OSTC PDSS2 COL6A3 KCNK4 TAF1B CDCA5 SLC25A3 TRMT10C ACOXL NFKBIE NDUFA3 MT1A TTC9C PDCD10 AIFM1 PAICS SHPRH ATP5PB RUNX1 WDR4 PPP1CA BRD9 CAD PDHA1 MMGT1 NDUFAF1 MLC1 NIPAL4 AMOTL2 NDUFAF5 NBEAL2 ATP5F1C AARS2 NDUFB1 HSPA14 PGM3 MRPS2 ORC4 ZNF471 RPL13A PRAMEF19 LCOR FOXRED1 UQCRC2 DHX30 CA1 NDUFA10 GPANK1 COX6A1 CAND2 FAM133B MRPL3 ELF5 RFWD3 NDUFA1 MRPL33 MPC2 NDUFA5 HSD17B10 DIPK1A AGPS VCL SPATA31A6 EXT1 COA6 UBQLN4 MRPL21 PPP2R1A TGOLN2 MRPS5 PRPF31 TCF3 NDUFB4 FASTKD5 DDX10 PLXNB2 MRPL32 CCDC38 TOMM20 RNF169 PRAMEF11 MRPS31 FASTKD4 DKC1 RPS6KA2 ACADSB BLTP2 LHFPL6 LGI2 ETS1 RAD1 OR1E2 ZNHIT2 PDE6G MRPL22 COXFA4 NUTM2A NDUFA2 NDUFB8 COX5B SLC5A3 FAM43B COQ3 MICOS10 NSUN4 OR14A16 KLC2 SYT13 CDK2 MRPL30 SLC22A8 CRIPTO ACAD9 GFRA4 CS NKD2 GTF3C4 NADK2 IBA57 MYB SERAC1 EXT2 SCGB2A2 OXSM HECW1 HUS1 SOCS3 GLB1L SDHB COX7B KRTAP5-10 COX20 BRIP1 CDC14A PHLDB2 MPC1 OR5T3 IARS2 TIGD3 EBF1 C19orf12 SLC25A26 DEAF1 MRPS12 CAGE1 DCTD MRPS33 RSU1 WDR3 PGS1 MRPL2 FECH CDAN1 COX17 CITED2 SUPV3L1 GRHL3 DNAJA3 PLSCR4 MRPL37 NDUFAF8 ZNF26 ZNF750 SGCA MTHFD1 COX18 OR7A17 OXTR CCNB1 MRPL10 TADA2B IL12RB1 ITGAV NELFCD CAB39 DDX47 CTPS1 ARHGEF7 MZT2A KCND3 MIMS1 CYB561D1 MTG2 FLVCR1 C3orf38 ANKZF1 MICU1 RABGGTB KGD4 IPMK TXN2 TEAD1 GLRX5 MRPL15 ZC3H15 DAP3 HTR3B ISCA2 CRKL COA5 ATP5MG GZMH KIF18A LRPPRC PDHB EBLN2 H4C13 MRPL28 WDR37 YRDC POLG CUL3 INHBE ORC5 ZNF410 ZFP62 TFAM SLC25A48 MRPL12 RCC1L TRIM43 SMC3 MRPL42 TAF5L NAV2 DLD ING5 NARS2 MECR MRPS14 TM2D2 SCGB1D4 CDC42BPG ALAD ATP5PD SUPT7L CMPK1 DHRS12 TADA1 SPRYD4 FDXR DRC5 GMEB1 DLAT DPH1 LALBA PPCS OVGP1 MDH2 WDR59 C1orf87 ENTPD8 TALDO1 ETF1 ZNF324 BSN NACA PDCL3 PYURF OR7G3 PAQR6 PPIAL4G SLC7A1 ATP5F1B MED26 FBXO5 CBLL1 PRORP MRPL41 HMBS IREB2 C5orf52 CNN3 YBEY ATP5F1E UNC93A TCF7L1 NPPA CDC42 NDUFA13 TSLIG1 LDLRAP1 ZNF584 ATP2B1 MED19 GPR61 GADD45GIP1 DDX56 LAMTOR1 EP300 PCYT2 ZBTB38 KLHDC7B FPGS NUDT10 ZNF503 NDUFAF3 DHODH LIPT1 MRPS23 TRAPPC13 SLC44A3 CPOX MFN2 MRPS9 ZFP36L1 MARS2 CINP AGAP6 SDHC CCNE1 MRPL55 TMEM242 MTPAP PGD TWNK CTDSPL2 IPPK MRPS28 SEMA3F CARS2 TUBB2B KIAA1143 BCS1L MRPS10 MRPS22 MRPL1 DOCK2 MRPL16 OR51B4 MRM2 NDUFS5 SDHAF4 SLC52A2 PRPF3 MRPS18B MRPL44 ROCK2 ZNF121 GMPPB NDUFAB1 ABHD17B VPS37A SNX15 HAPLN2 MRPL18 COX16 CBFB EARS2 FGFRL1 RAD50 OR10G4 ECHS1 LMNA MRPL50 CYCS ISCA1 KRT7 BCL2L2 MRPL24 AFG3L2 TRIM23 PHF20 MRPS18C ZNF596 C1QBP TPK1 YWHAQ SPTLC1 AHCY ZNF385A IFITM5 MIPEP SSBP1 JUN WARS2 MRPL11 STEEP1 THAP4 MRPS25 SLC31A1 ZWILCH MYO9A DCUN1D4 KRTAP5-7 MTRF1L MOB3A LLPH H2BC7 CEP350 MRPL49 YIF1A PFAS GJA3 XRCC2 ADAT2 EIF5A LARS2 TYMS LIG3 OR1D2 NDUFB6 MTERF3 AWAT2 SCNM1 XYLT2 COQ6 PTRHD1 SNAI2 TRMT61A G6PD BTN3A1 CNN1 DISP3 COX19 MRPS18A YARS2 ATP5PO TUBD1 UBE4A DMAC1 PPAT GTPBP8 UROS EEF2KMT EXPH5 NDUFAF4 TM7SF2 MRPL13 LDB1 KCNC4 OLFML3 FARS2 EPHA2 RFC5 AP2M1 KCNQ5 NDUFA9 MIOS BTN3A3 PSMB7 MRPL34 PAX5 TIMM8B NAPA GPX1 MRE11 FRG2B RNASEH2B LEPROTL1 PIGW DCPS PSMD8 HEATR3 ZBTB44 COQ10B TOP3A OR52E2 YPEL5 EXOC6 UQCR10 PRAMEF1 TRIM60 MRPL46 POLG2 ULK3 SLC25A28 SIK3 MRPL45 WDR20 GTF2A2 MRPL4 METTL17 TTC13 SLC2A1 DOT1L SELENOI PDSS1 IKZF1 KRTAP4-8 NOP10 AKAP10 MRPL47 MTIF3 PET100 MCAT CCDC88B COASY SNRNP200 C19orf53 MRPL35 VWA5A SCO2 NGRN DLST THAP11 RNASEH1 UGCG IVNS1ABP PRICKLE4 METTL14 PTCD3 WWTR1 PLK4 SLC35B2 TUBA1C MRPL43 ATP5MF DHH ATIC RPF2 UROD POU2AF1 NOA1 ZNF689 USP32 RARS2 DARS2 ZBTB18 SPTSSA GLS ACTR3 RAB1B NDUFS1 LRRC37A2 TFB2M METTL8 GATB NDUFAF7 SLAMF1 MTIF2 CD79B SYK MRPL48 ISG20 EPHB2 COX5A NDUFB9 ARHGAP45 NDUFAF6 SMYD4 COL16A1 YLPM1 AHDC1 OR5M3 SIRAL1 NOL9 CCND3 MRPS17 EDEM1 MRPS24 PYGM NDUFS2 PET117 PDCD1 UQCRC1 IL17F NCOA2 ZNF740 MNT MSRB1 CLUH PEX3 TXN SHB CDON MALSU1 PDCL FIRRM MAPKAPK5 TAFA5 PPCDC DDR2 DENND4A CCDC110 NDUFB10 AAK1 NME6 COA3 MVD KCNA10 DMAC2 GOT2

Column: 41467_2025_67869_MOESM4_ESM.xlsx-Figure_S3A-Unnamed_5
Genes (997): SLC22A15 ICA1 MCUR1 KLRG2 MEIOB KLK15 SLC25A28 MTX1 SLC6A20 ELMOD1 EIF1 CIAO1 ZDHHC5 DOCK11 HIBCH MLC1 NME3 CD164 CWC22 OBP2A SLC35A4 FREY1 SELENOW SWI5 ABTB2 PCNT SYT12 PSMA5 COL4A5 CAMK1G GZF1 NEK5 PSMA1 FAM78A ACAA1 CLCN1 GKN1 SUMF2 ZNF473 NPM2 ABHD13 AFAP1L1 LEMD2 MCRIP2 CD200R1L SAXO2 SIAH2 KCNN4 RCC1 KNTC1 GBF1 DDX49 PHC1 ZNF776 C1orf185 MAJIN GTF3C5 CENPV AGR3 ENDOG SLC2A8 CALB2 CYP3A43 POFUT4 GTF2E2 NINJ2 SEMA6D EP300 REG3G NKX2-8 DOCK6 GUCA1ANB-GUCA1A GRM7 ZNF267 ARL6IP6 CENPX GNL2 MPLKIP STK32A HEY2 BID SNRNP25 NAT10 TNK2 ZNF506 SAXO5 KCNIP2 DTX4 WFS1 PABPC1L IL12RB2 NELFB F2RL3 PSMG4 CCDC88A PACSIN3 TRIM3 PLEKHB1 PRMT2IP FILIP1L WDR83 MTG2 TMEM209 DTD2 ZNF385A ELL3 SLC25A46 PIAS2 TMIE COPZ1 SPOPL OGG1 APOBEC3B HDAC3 ZNF484 PPARGC1B MTCP1 DDIT3 TP53RK CCDC167 CFHR4 TIMM10 SLC25A39 TTC39C NDUFAF6 EFEMP2 UBE2U CMTM2 HELQ FDXR H2BC6 ABCA6 EIF2S1 CIAO2B SLC8A3 NUDT9 GZMH CDC73 DPH1 TRADD SCARB2 EPB41L4B RLN2 RRP8 KLHDC8A TSPAN1 AHCTF1 YWHAE COL26A1 ACTR8 RTKN FAM174A PCTP DDX50 MS4A13 TCF7 TPH1 KLF15 CDKN2C MED7 HYPK GLTP OR5D14 FBXO2 RPS27A LHX8 CALM3 TRPV4 INO80B ILF3 GLRX3 DSPP NUDCD2 CTNND2 TLE5 SNX6 SLC7A10 PDCD6 VCP ADORA1 RGS13 CLGN ZNF460 EVA1A ARFGEF1 TTC24 MAGEA8 AIPL1 FIS1 COPA YIPF3 SFXN2 EXOC3 SERPINB4 EXOSC2 GALK2 ZNF675 MARCHF3 SMC2 RBM22 CDON TMEM179B G6PD ZNF597 METTL1 EMX1 GUCY1A2 CORO2B C3orf80 HBP1 MANEAL MMP10 SLC28A3 ZMYND8 RAB33B MTBP C9orf85 WSCD1 N4BP2L1 GREM1 ADH6 WDR74 KATNB1 KLHDC2 RNF212B SIPA1L2 PATE2 HSPBP1 KLF4 CHURC1 PSMC6 DSCC1 NME1 DNLZ PKD2 CEP85 LANCL1 RBM19 NPFF STH BLOC1S4 HHATL EXOSC4 POFUT3 HOXC6 ALKBH5 MIA2 RFC1 OR52W1 PRSS35 CLDN10 EPS8L2 TBX10 ALKBH8 SLC5A5 EEF1A1 MTMR10 ZNF99 TACR2 PMPCB PRKCH ZNF425 FDX2 MYBBP1A POLR3H CACNG2 LRRC1 FBXO25 DYNLT2 TPI1 PAK1IP1 MOG ABCB9 MAGEB18 PSMC3 NAA80 OBSCN PRKAB1 TIMM29 KCTD7 TBC1D4 FARSB DYDC1 CLIP2 NPDC1 PRMT5 XRCC3 ZNF772 ERCC2 DRD2 GPATCH1 POTEI CAP1 CRHR2 GBP1 KCNH6 POP4 OIP5 IFNB1 EFCAB13 CHRD TDRD10 RCC1L CCDC80 OR10G9 HDGFL1 PLA2G5 BUB3 GLP1R ELP5 MTX2 DPAGT1 DNER MZB1 OR2G6 PRDM8 NAGK NEUROD4 PLEKHA7 TSPOAP1 ALAS1 FXN ADGRG6 EIF2S2 NDOR1 CNPPD1 TEX261 NHLH2 MIOX FNTB FEN1 PHF21A ARVCF SEC22A GLRX5 NUBP1 NPM3 G0S2 ZBTB2 IMP4 TTC21A MC4R NARF NIP7 SPATA31D1 SMIM1 PSMA2 C11orf91 KRT9 PHF10 ALG2 WDR86 OR4K1 ATP8B2 SAMM50 RGCC C2CD5 ELP1 TTI2 IL31 PNKD BTD ZRANB1 HERC2 INTS8 C1orf52 SANBR ZNF182 OR2T35 LRRC66 ZMYM1 PLEKHG4B CYP4F3 MTRF1 TRIM56 ZNF785 CASQ1 SLC25A37 LYRM4 PNLIPRP1 DNASE1L3 DYNLRB1 ERP44 RELT YTHDF1 AFG2B YJU2B DUSP15 BRD1 TIMM22 CRY2 DHH CROT CCDC91 OTP TSPYL2 CARNS1 DIO1 H4C9 C10orf53 TBC1D13 PJA2 IGFBPL1 KLF14 PARP11 MED17 NUFIP2 RPP14 CTU2 USP5 ZNF689 PODXL2 OR5H15 SPINK9 AMFR ZCCHC24 TRABD2B RAC2 TTI1 NUP93 AK4 TRMT61A ARMH2 CMSS1 OAT MXD1 SLC9A7 GM2A OR6C6 USH2A TFPT TPSAB1 PTK6 H2AC12 UTP23 TULP2 BBLN TNNI1 NUDT19 DRD4 AKNAD1 TSPO HSCB PRKAG2 NR2C2AP RPP21 RAB38 CFAP20 RAB19 IPO7 ACOT13 LAYN C11orf65 MMP7 NUDT22 CEP19 RMI2 TIMM9 RPL7 CDIPT DOHH ANO9 TRMT112 DUSP26 SIPA1 MCM3 CHD9 UBXN1 EEF1A2 MYO1A NOL7 PARP2 OR5M11 ACTR3C RBPJL UGT2B15 RBBP4 INO80C BICD1 ZNF701 BTG4 HAMP TIPIN DHX34 AURKA NCOA1 PSMD11 SH3BP1 AQP1 PRSS33 NOP16 SPACA3 PKP4 PARP1 SBSN ZNF823 FUOM ERICH3 GABRP FAIM2 GTF2B ZNF503 KATNAL1 PSORS1C2 GABRB1 NBN DDOST BTRC MEGF10 C14orf39 TTBK1 H2BW2 TBCEL ZNF354C ACTL6B NKX6-3 OR5K3 POMP TMEM236 POLM LAGE3 ASB11 SERP1 WHRN RAB11FIP1 ZNF175 STBD1 CENPN HECTD3 MCOLN1 ABCF3 CSAG1 STX5 NCK2 FAM220A TNS4 SGCD STYXL2 GMPPB POLE4 TLR7 TPT1 ARHGEF1 EXOSC7 DLL4 SFRP5 SYT11 TRIM6 FAM234B RALGDS SCGB1D2 ACY1 CCDC148 ABT1 PAM TOP2B LONP1 GEMIN8 GEMIN7 CNTN1 ZNF664 NHP2 PPWD1 PLCL2 SH2D3A OAF DSCAM IGSF22 MAP3K11 YWHAZ STYX C9orf153 GGT7 LRRC20 HEATR5B MAPKAP1 EXOSC5 DIS3 FAM170B PSMD14 KLC3 RCC2 SUN2 CCDC8 AIRIM CCDC13 RUFY2 SNAPC4 ACP7 TOR2A SMIM22 SRP54 PIANP ALMS1 AKT3 GLIS2 NPS RAB7A DCST2 KBTBD2 ODF4 APOC4 ZNF26 MOK ITGA2 ZNF280D AP2A2 EIF6 ELP4 CD320 TAS2R39 PSMD9 LRWD1 SLC45A4 MAP3K4 CILK1 MAP3K5 ZNF709 FARSA ALG1 GKAP1 LIPM PSMG3 SLFN13 CTSH LIMD2 UHMK1 NUCB2 PKM RNF175 ENO1 ELAC2 ITGB1 HOXA4 MARS1 GPR15 TTC27 TEDC1 POLR3K GNB1L NLRP14 S100A3 FMN1 GRWD1 ZNF740 EML4 SH3BGRL3 GGTLC1 CLASRP SLC5A3 ARCN1 PIGM CCNP POLD2 MMS19 UCK1 F3 GNRH1 SFR1 RNH1 ERGIC1 CCDC102A SF3B3 ASB13 HOXD9 NRXN2 LRFN2 SPDL1 PARP4 ME1 TUBAL3 TTC4 KLRC1 CCDC184 PLPP5 MTCH1 SEC14L6 SLC15A3 ZDHHC13 PIERCE1 LPAR6 ADAT3 PCDH1 SRPRB BCL2A1 SMARCAL1 FAM227B NUBP2 KRTAP12-2 SOD2 ZBED6 CORO1B ANKMY2 FAM162B FBXO43 DMRTC2 SPDYA POLA2 S100A4 PMF1 ETV3L POLR2L TDRKH STEAP2 SYT6 ZNF821 RTCB GPR37L1 ZNHIT1 SLC9A2 CAMK2B ACSBG2 CHPF TMEM86B POLR1H H2BC15 GAL3ST4 ZNF816 ERCC3 GATC ZNF317 LAMA4 HOXD11 LILRA5 DUSP23 ZNF578 ALG14 TFF2 SAMD14 POLR3F CHAC1 LAS1L ANGPTL5 CEP76 TCF15 ANKRD49 KNL1 WDR18 SSUH2 NAT9 TPM1 SHISA5 ADAM17 ACADSB RPS27L FGF2 PPIB WFDC13 CERS3 FERRY3 H3C6 ZC3H12C BTF3 TMED1 SHQ1 CDKN2AIP ZNF426 POLD1 FBXO39 GYPE OR2T8 KCNH8 CLTRN RAD21L1 MORN2 DEFB110 OR10G8 GLUL PCSK4 CENPA QSER1 EGR4 NUP107 FSHB NLE1 CPSF4 SNX11 CCN5 H1-2 GOLGA5 ZDHHC11 POGLUT3 ATP5IF1 GPR135 LELP1 H2AX TAS2R13 PDZD9 PAIP2 SPAG17 SHC3 CLEC4M VMA22 ATF7IP2 LRP3 OOSP2 MEX3C QTRT1 UFSP1 DAZAP2 APBA3 GOLGA6D PSD2 ZDHHC22 HEBP1 TEDC2 EGFL8 GSTCD POLE3 PRPF38B TOR1B IFNG RRS1 HOXC12 GEMIN4 SELENOH CHST9 CYP11B1 HSPE1 PTGES PCGF2 CLK2 TELO2 FBXO24 AAAS C2CD4B PCDHB8 SLIT1 DTWD2 CTSV SPRED2 RD3L C9orf78 RPP38 C6orf62 EIF3M SNAPC5 NLRX1 OR1J1 GFER SEMG1 EXOSC6 SPCS2 VSTM2L GPR119 HYAL4 TPX2 GPR27 ZNF550 DPH2 BEND3 PATE1 STOML2 SEC14L3 RNF182 CDC25A DENND5B SERINC1 WRAP53 RASSF4 MAGEA1 POP5 STK33 FAM9B RNF222 PHKG1 STAU2 MIS18A GTF3C6 RUNX1T1 SPIN4 PTPMT1 SLC35D3 ESM1 USP40 RAD9A KIF6 TMEM156 RABL2A FAM219A LETM1 ZNHIT2 TTC8 ZDHHC24 PHLDA2 FREM2 BLOC1S2 LCN8 DPY30 TMEM64 THOC3 SPMIP3 HUS1 ST13 TMEM88 SLC30A2 WDR77 IMP3 NTMT1 ELP6 WIPF2 ZNRF3 SERPINH1 MRPL46 ZNF491 ALPK1 TMEM45B GABRE LRRIQ3 ZNF622 ANKRD16 FANCM TANC2 SERPINB9 FNTA NELFE LRCH4 PGAP3 SLC25A33 HLA-DRB1 ITGB2 OR4D6 MPP4 CLPTM1L FBXL12 KTI12 OR2T2 ERLN ABHD3 FSCN2 CCDC152 NPY1R RARB CYP46A1 TENT5B HPS6 ASH2L HSPD1 PNPLA8 CCDC110 TICRR SPATA16 EVI2B MAMDC4 TCF24 PPIH CLCA4 UBE2QL1 SUPT16H IER5 OR56A1 GMFG ANGPTL2 TANK TMC5 BMP2K TBCB ZFP37 HTR1B DRC10 GNAI3 PWP2 LGALS13 CINP VASN TMEM207 MCM6 GGT1 CCDC30 ABCB7 TRIAP1 ZNF621 LKAAEAR1 TSPAN3 CD2 ORC5 CA3 CNKSR3 SAXO1 RFC5 RCVRN FCGR3A GPRIN2 KIF3A FAU MYOG KRT8 TIMM8A PRPF4 GPAA1 ZNF160 DENND1C ARAF PPAN CACNG3 DHX33 GPRC5A
